Gene lists read by software from the paper's tables and supplementary files (Rummagene). Names were converted to human gene symbols, whatever the organism studied; row order is not kept.

Genes (6): PSMB4, PSMD12, NFE2L1, SQSTM1, DNAJA1, HSPA1A
Column: MD-016-D5MD00584A-s001.pdf-36-Gene

Paper: PMC12606464
